Source: Rummagene, which extracts columns of genes from supplementary tables. Genes are given as human symbols even where the study used another organism, and not in the table's order.

Genes (20): CKAP2 BAX CD3G CBL DNAH12 DLC1 CDH26 BTK CEBPZ DOCK3 EBPL CENPV CCDC73 CIC CASD1 CBX4 COBLL1 CLOCK DYNC1I2 DPAGT1
Column: crt-2024-667_S1_Table.pdf-1-ASH1L

Genes (21): KNSTRN NOS3 IRS1 IFITM3 INO80E MADCAM1 MYO1A LIPT1 NIPA2 SLC60A2 IMPA1 IFITM1 SLC71A1 NNAT NFE2L2 KLF4 NOTCH2NLA KCTD16 KRT32 MVK MAX
Column: crt-2024-667_S1_Table.pdf-1-H3C2

Genes (21): SYNJ2 SPRR3 RUFY2 SF3B1 RBBP8 TAS2R19 SLC23A2 STAU2 SSTR4 TAS2R31 RGS12 TCF7L2 RAC1 STAMBPL1 TEAD2 TMEM60 RHOA STAT3 SEC63 RASA4 SULT6B1
Column: crt-2024-667_S1_Table.pdf-1-PRIM2

Genes (28): ETV1 PIK3R1 NUDT7 MLH1 ASH1L DYNC1I2 MAP3K4 TAS2R31 ATR NF1 PIK3CA SYK FLCN ALK ACVR2A DNAH12 CD3G ABCC5 KMT2A TOP2A PTCH2 FGFBP1 KRAS ARV1 FAM193A RAD50 TAS2R19 PTCH1
Column: crt-2024-667_S3_Table.pdf-0-Unnamed_0

Genes (34): LRP1B CDH26 CDH1 MET MAP3K1 SRC AKT1 ZNF563 CDKN2A SMARCA4 BRCA2 CBX4 RHOA MSH6 PIK3CB ASXL1 HGF ARID1B IGF1R RNF43 FBXW7 RBBP8 BAX HDAC9 TP53 NOTCH3 AKT2 DDR2 NOTCH4 ERBB3 ATRX FRG2B ERBB4 WT1
Column: crt-2024-667_S3_Table.pdf-1-DOT1L

Genes (34): EPHA3 NFKBIA EPHB4 ARID2 BAP1 ETV6 BRD3 RB1 KCTD16 AR STK11 ERCC2 PTEN ERBB2 ARID1A CREBBP BARD1 FLT4 DPYD AKT3 HRAS BRD4 OR1D5 CCND1 RET MRE11 PBRM1 NOTCH1 POLE EZH2 FGFR2 CTNNB1 AXIN1 BRAF
Column: crt-2024-667_S3_Table.pdf-2-NOTCH2

Genes (34): KDR SMAD4 FLT3 DNMT3A NUTM1 KIT PDGFRB FGFR4 ATM TSC2 CHEK2 TET2 FGFR1 CDKN1B GNAQ MADCAM1 ABL1 FLT1 GEN1 SMO NFE2L2 ROS1 EPPK1 NIPA2 MSH2 APC MAPK8 CSF1R JAK2 GNAS MEN1 BRCA1 ZNRF3 NTRK2
Column: crt-2024-667_S3_Table.pdf-3-GRIN3B

Genes (34): IDH2 AURKA TMEM60 VHL IDH1 ERRFI1 MDM2 PABPC1 ABL2 TERT TEAD2 SPOP PALB2 RICTOR EBPL KNSTRN MAP2K1 FAT1 XRCC2 IRS1 CCNE1 INO80E BRD2 AXL MYCN CDK12 NTRK3 SLC60A2 DDR1 RAD51 PDGFB NF2 MTOR NKX2-1
Column: crt-2024-667_S3_Table.pdf-4-U2AF1

Genes (34): COBLL1 EWSR1 PTPN11 SULT6B1 RUNX1 ZBTB7C DOCK3 AP1S1 CEBPZ ATP1A1 WDR87 FGFR3 SYNJ2 PIK3R2 MYD88 BRIP1 ABRAXAS1 RGS12 ADNP IGF2 NBN STAMBPL1 CENPV RARA ADAMTS18 SLC71A1 GATA2 PPP2R1A CASD1 CEP290 WDR55 CLOCK SAFB2 MYBL1
Column: crt-2024-667_S3_Table.pdf-5-JAK1

Genes (34): SCAF4 MVK DLC1 MCL1 PIK3CD AKAP7 ZNF141 CEBPA RUFY2 MYO1A MED12 ESR1 SPRR3 NOS3 MYC CAMSAP2 TVP23A TPSD1 OR4M2 FMN2 PDGFRA SMARCB1 FXR1 MAPK3 PMS2 ERG HNF1A SEC63 CDKN2C CDKN2B PREX2 SF3B1 RAF1 MAPK1
Column: crt-2024-667_S3_Table.pdf-6-EGFR

Genes (34): AURKC UPK3BL1 AURKB CBFB MAP2K4 CDK4 RSPO2 RAB35 ETV5 MITF RAC1 CRKL NRAS XPO1 ZFP37 FBXL3 MAP2K2 A1BG NPM1 CCDC73 CKAP2 FOXL2 TSC1 FABP2 ETV4 GNA11 PPARG STAU2 CBX5 TNPO1 JAK3 CPEB2 RSPO1 KRT32
Column: crt-2024-667_S3_Table.pdf-7-PCMTD1

Genes (32): AP3S1 CDKN1A TPSAB1 PRIM2 GTPBP2 ANTXR2 TMPRSS2 TCF7L2 CCND3 MDM4 SSTR4 NDUFA6 OR2T29 SMAD2 MBD3L3 RAD51D SLC23A2 LMBRD1 RASA4 HIF1A MAX LIPT1 IFITM3 HSPD1 CDK6 ARAF RAD51C IFITM1 NTRK1 ACVR1 TOP1 CCND2
Column: crt-2024-667_S3_Table.pdf-8-MPL

Genes (34): INSRR FGF19 DHX9 DPAGT1 FANCE FANCG KLRC3 SLX4 PCDHB16 PARP1 NGLY1 TMPRSS13 BCL2 CBL FANCD2 SULT1A1 DDX3X ERCC4 MTAP SDHB MTHFR BTK SETD2 FANCA SOX9 SDHA LTK FANCI OR5B17 FANCL CIC FANCM FANCC SOX2
Column: crt-2024-667_S3_Table.pdf-9-RFX5

Genes (34): CDKN1C FUBP1 FOXO1 KLF4 RAD54L PHOX2B KIF1B POLD1 RELN UBE2T PAX3 SDHC TEX12 FH H3C2 TFEB FANCF FGF4 SDHD MYB PPP2R2A CHEK1 CD274 TRPA1 NME2 RAD52 PAX7 KMT2D FANCB ADCYAP1 RREB1 H3-3A KDM6A BCOR
Column: crt-2024-667_S3_Table.pdf-10-IMPA1

Genes (32): MDM4 OR2T29 PTPN11 CCNE1 NTRK1 RPN1 CAMSAP2 DHX9 DDR2 ASH1L ARV1 CTNNB1 SMARCB1 STAT3 CDK12 MVK ABL2 RUNX1 FMN2 MYC NNAT NBPF15 NBPF9 MCL1 ERBB2 RFX5 ERRFI1 GATA2 SMARCA4 SPRR3 IL10RB AKT3
Column: crt-2024-667_S3_Table.pdf-11-RAD51B

Genes (34): ATR ABCC5 NNAT PPARG NBN VHL CCND1 AXL ERCC2 BAX BRIP1 GTPBP2 CEBPA FOXL2 FBXL3 ADNP IMPA1 PIK3CA CDH26 TOP1 FXR1 CD79B PABPC1 ASXL1 RSPO2 TERT GNAS RAF1 CCND3 WDR87 AKT2 SRC ETV5 AURKA
Column: crt-2024-667_S3_Table.pdf-12-PIK3CB

Genes (34): MTHFR RICTOR PIK3CD CDKN1B WT1 FGFR2 FGFR1 MEN1 PRAMEF19 DDR1 OR4M2 MTOR RARA STAT3 ABL1 RBBP8 EGFR EPPK1 PRAMEF13 CBX5 KRT32 KRAS AKT1 TMPRSS2 BRCA1 SAA2 PRIM2 IGF1R TOP2A MDM2 NOTCH4 CCDC73 CDK6 PRAMEF11
Column: crt-2024-667_S3_Table.pdf-13-FAM86C1

Genes (34): ROS1 ERBB4 ETV1 ACVR1 RAC1 PMS2 SLC23A2 SSTR4 IDH1 AKAP7 COBLL1 ESR1 PCBP1 HDAC9 FRG2B MET CHEK2 CDKN1A HSPD1 BARD1 TBC1D3E OR2T35 CDK4 IRS1 FLT4 SF3B1 NFE2L2 ARID1B CCN2 STAT6 MYO1A SF3B5 BRD2 DYNC1I2
Column: crt-2024-667_S3_Table.pdf-14-ERBB3

Genes (33): TSC1 AURKB IFITM1 MUC12 RNF222 CASD1 EBPL BRCA2 MAPK3 BRD3 NOTCH2 AP1S1 CKAP2 PIK3R2 INO80E SULT1A1 CSF1R ETV4 PDGFRB MAP3K4 ZMYM2 PON2 HRAS NOTCH1 FLT1 PSPC1 TP53 GNAQ FOXD4L6 IFITM3 EPHB4 FLT3 BCL7C
Column: crt-2024-667_S3_Table.pdf-15-SYNJ2

Genes (31): NOS3 SYCP1 RHEB EZH2 AXIN1 RSPO1 IGF2 PREX2 ETV6 MYBL1 MPL TCF7L2 ATP1A1 FGFR3 FAM193A RNF43 ARID2 NIPA2 STAU2 TMEM60 DLC1 SPOP AURKC PCMTD1 A1BG NRAS ALX4 XRCC2 HGF NF1 ZNF141
Column: crt-2024-667_S3_Table.pdf-16-NPEPPS

Genes (34): FABP2 GEN1 MADCAM1 RGS12 CISD2 SLC60A2 DNMT3A UPK3BL1 PDGFRA ARID1A SYK ABRAXAS1 RUFY2 CCND2 CPEB2 MAP2K2 MYCN ANTXR2 KIT ZFP37 FGFBP1 CLOCK GRIN3B KLRC3 PTCH1 FBXW7 TET2 GNA11 DOT1L FAT1 RASA4 KDR STK11 PTPN3
Column: crt-2024-667_S3_Table.pdf-17-TPSAB1

Genes (33): CRKL MITF PTH2 SMO BRAF NTRK3 DDX11 CD274 IDH2 MRE11 EPHA3 LMBRD1 NFKBIA TEAD2 RAD51C BLM HNF1A ZNRF3 PIK3R1 TCAF2 RAB35 RB1 ATM JAK2 CEP290 POLE EWSR1 NKX2-1 PPP2R1A NF2 CBX4 TAS2R31 JAK3
Column: crt-2024-667_S3_Table.pdf-18-TAS2R19

Genes (34): MSH2 CEBPZ RRN3 HIF1A PALB2 DPAGT1 MAX SULT6B1 TSC2 OR5B17 RAD51D MAPK1 U2AF1 XPO1 NOTCH3 TMPRSS13 PDXDC1 TVP23A TPSD1 ALK CD3G CREBBP FLCN BCL2 KMT2A PTEN STAMBPL1 GOLGA8R CBL MAP3K1 MSH6 BRD4 ERG NOMO1
Column: crt-2024-667_S3_Table.pdf-19-SCAF4

Genes (34): MAP2K1 LRP1B ACVR2A TNPO1 PCDHB16 BAP1 SLC71A1 ZBTB7C FGFR4 CBFB AP3S1 SEC63 CALR APC WDR55 NTRK2 CDKN2A NDUFA6 RAD50 ZNF563 LIPT1 KNSTRN CHERP CDH1 CDKN2B KCTD16 PCDHB4 TMEM14B SMAD2 RAD51 PDGFB PBRM1 DPYD SMAD4
Column: crt-2024-667_S3_Table.pdf-20-MLH1

Genes (34): NUDT7 UBE2T CIC FANCI RET FANCE FANCF SDHD DOCK3 RHOA H3-3A MAPK8 PTCH2 FOXO1 RREB1 ERCC4 RAD51B TRPA1 NUTM1 PARP1 RAD54L RELN FGF19 FANCA CHEK1 FGF4 LTK SOX2 SDHC SDHA DNAH12 FANCG SOX9 ADAMTS18
Column: crt-2024-667_S3_Table.pdf-21-TERT_p

Genes (32): MAP3K1 TFEB JAK2 TNPO1 EPHA3 NGLY1 FANCD2 CDKN2B WDR55 NME1 RAD50 MYB AP3S1 APC PCDHB4 DLC1 FANCM PAX3 PCDHB16 POLD1 FANCL FUBP1 FAT1 PAX7 AXIN1 POLE KIF1B CDKN2A FH PIK3R1 CD274 PHOX2B
Column: crt-2024-667_S3_Table.pdf-22-RAD52

Genes (34): PRAMEF13 CBFB ZBTB7C PRAMEF11 VHL MAP2K4 AURKB ARID1A FLCN DPYD ERRFI1 OR1D5 LRP1B CREBBP JAK1 TP53 COA7 SLC71A1 TSC2 CDKN2C NUDT7 PRAMEF19 MTOR ADAMTS18 RNF222 CDH1 PIK3CD CLEC18C SMAD2 MTHFR BCL2 TPSD1 SMAD4 TVP23A
Column: crt-2024-667_S3_Table.pdf-23-TPSAB1

Genes (34): MYD88 CTNNB1 CD79B RRN3 HIF1A HRAS PBRM1 NOMO1 MAX RNF43 SAA2 BAP1 SULT1A1 IFITM3 MAPK3 BCL7C MLH1 DOCK3 NFKBIA BRIP1 PALB2 MITF RAD51C IFITM1 IGF2 NKX2-1 AKT1 RHOA DNAH12 PDXDC1 CEBPA CCNE1 INO80E RAF1
Column: crt-2024-667_S3_Table.pdf-24-PPARG

Genes (34): NOTCH4 NF2 FLT4 CHEK2 PDGFB AURKC CKAP2 ALK RB1 OR4M2 ROS1 ZNRF3 TEAD2 PTEN STAMBPL1 PTH2 BAX FAM153A MAPK1 AXL CRKL NIPA2 A1BG GOLGA8R PPP2R1A EWSR1 SPATA31A6 SYK AKT2 PTCH1 ERCC2 NDUFA6 EBPL SMARCB1
Column: crt-2024-667_S3_Table.pdf-25-WDR87

Genes (32): FGFR2 NPM1 NOTCH2 CSF1R KNSTRN KCTD16 FGFR3 TCF7L2 SLC60A2 MPL FGFR4 MYCN PTCH2 FRG2B NRAS GOLGA8B SYCP1 TET2 SEC63 RGS12 NTRK3 FOXD4L6 TMPRSS2 ATP1A1 ZNF518A TERT ZNF141 PDGFRB FAM193A RSPO1 RAD51 GEN1
Column: crt-2024-667_S3_Table.pdf-26-NUTM1

Genes (33): BRD2 XRCC2 BRCA2 RAB35 GNAS BARD1 FGFBP1 EGFR GRIN3B MAPK8 DOT1L ERG BRD4 HNF1A RUNX1 MADCAM1 CPEB2 ACVR1 MVK NOTCH3 IL10RB PTPN11 TMEM14B STK11 DDR1 TIMM23 RET CEP290 CDKN1A SCAF4 FBXW7 FGFR1 ABL1
Column: crt-2024-667_S3_Table.pdf-27-U2AF1

Genes (34): CCND2 ETV6 BRD3 PDGFRA MAP2K2 FLT1 FLT3 DDX11 OR2T35 KDR CCDC73 TAS2R19 KRAS MBD3L4 SSTR4 NTRK2 OR2T29 XAB2 SAFB2 ATM NOTCH1 TSC1 WT1 PSPC1 TAS2R31 MBD3L3 CDKN1B CDH26 KIT AURKA KLRC3 ZMYM2 GNAQ MRE11
Column: crt-2024-667_S3_Table.pdf-28-GNA11

Genes (34): ATR PTPN3 ANTXR2 IRS1 GATA2 STAT6 FABP2 MYO1A JAK3 RUFY2 CLOCK ABCC5 MDM2 ETV5 CISD2 CALR RICTOR PIK3CB CDK4 ZFP37 RPN1 PIK3CA SMARCA4 ZNF563 RBBP8 FXR1 FOXL2 CBX5 PRIM2 ARID2 ERBB3 CHERP ABRAXAS1 ERBB4
Column: crt-2024-667_S3_Table.pdf-29-HS6ST1

Genes (32): DPAGT1 IDH2 MAP2K1 MYBL1 NF1 TCAF2 BRAF SYNJ2 ALX4 NOS3 LMBRD1 SMO ESR1 MAP3K4 TMPRSS13 BLM CBL ARID1B LIPT1 STAU2 EZH2 AKAP7 IGF1R MSH2 CD3G PREX2 PCMTD1 MSH6 RHEB SLC23A2 MET KMT2A
Column: crt-2024-667_S3_Table.pdf-30-PIK3R2

Genes (34): CDK6 CBX4 RAD51D IMPA1 HGF CCND1 DNMT3A RSPO2 FMN2 NPEPPS CASD1 EPPK1 AP1S1 TBC1D3E FBXL3 RASA4 UPK3BL1 COBLL1 ETV4 PON2 NFE2L2 BRCA1 AKT3 SPOP CDK12 STAT3 ERBB2 KRT32 IDH1 TOP2A MUC12 EPHB4 SPRR3 HDAC9
Column: crt-2024-667_S3_Table.pdf-31-OR6B2

Genes (31): LTK ADNP FANCG SETD2 CCND3 SOX9 OR5B17 SRC ACVR2A NBN PABPC1 FANCD2 ETV1 FANCF DDR2 TMEM60 MEN1 MYC SF3B1 GTPBP2 CEBPZ TOP1 SULT6B1 NNAT XPO1 PCBP1 PMS2 RAC1 MTAP FANCC ARV1
Column: crt-2024-667_S3_Table.pdf-32-DYNC1I2

Genes (20): CIC ERCC4 SDHA SDHD SDHB CDKN1C TRPA1 FUBP1 RREB1 PAX7 FANCI RAD51B PPP2R2A RAD52 FANCA KIF1B KMT2D SLX4 NME1 FANCL
Column: crt-2024-667_S3_Table.pdf-33-FANCM

Paper: PMC12016830
